Source: Rummagene, which extracts columns of genes from supplementary tables. Genes are given as human symbols even where the study used another organism, and not in the table's order.

Genes (468): ABHD2, ABHD4, ABL1, ACP1, ACTB, ACTG1, ADAMTSL1, ADCY10, AFAP1L1, AFP, AKT1, AKT2, AKT3, ANGPTL2, ANGPTL4, ANKRD13C, ANXA2, ANXA5, APOBEC3G, AR, ARHGDIA, ARHGDIB, ARHGEF7, ATF2, ATF4, BAD, BAG1, BAG4, BAK1, BAX, BCAR1, BCL2, BCL2L1, BCL2L11, BCL2L15, BCL2L2, BDNF, BID, BIN1, BIRC3, BIRC5, BMF, BMP6, BNIP3, BNIP3L, BRAF, BRCA1, BRCA2, BRMS1, BSG, BST2, BUB1, BUB3, C5AR1, CALR, CASP10, CASP2, CASP3, CASP6, CASP8, CASP9, CAV1, CBL, CCAR2, CCDC178, CCDC80, CCN1, CCN2, CCN6, CCND1, CCR7, CD151, CD24, CD36, CD44, CD63, CDC25C, CDC42, CDCP1, CDH1, CDH2, CDH3, CDK1, CDK11A, CDK11B, CDK2, CDKN1A, CDKN1B, CDKN2A, CDKN3, CDX2, CEACAM1, CEACAM3, CEACAM4, CEACAM5, CEACAM6, CEACAM8, CEBPB, CEMIP, CENPF, CFLAR, CHEK2, CLDN1, CLDN18, CLU, COL13A1, COL4A2, CPEB2, CPT1A, CRABP2, CRIPTO, CRYAB, CRYBA1, CSK, CSNK2A1, CSPG4, CTBP1, CTNNA1, CTNNB1, CTNND1, CTTN, CXCL12, CXCL14, CXCL8, CXCR4, CYCS, DAP3, DAPK1, DAPK2, DLG1, DNMT1, DOCK1, DOK2, DYNLL2, E2F1, EDA2R, EDAR, EDIL3, EEF1A1, EEF2K, EFHD2, EGF, EGFR, EHMT2, EIF2AK3, ELANE, ELK1, ENDOG, EPHA2, EPHB6, ERBB2, ETV4, EZH2, EZR, F10, F3, FADD, FAS, FASLG, FASN, FBLIM1, FER, FGF2, FN1, FOXA1, FOXC2, FOXO3, FYN, GDF2, GKN1, GLI2, GLO1, GLUD1, GNE, GRHL2, GSK3B, HAVCR2, HGF, HIF1A, HK2, HMCN1, HMGA1, HMOX1, HOXA10, HRAS, HRC, HSP90B1, HSPA1A, HSPB1, HTRA1, HTRA2, HTRA3, ID2, IFI27, IGF1, IGF1R, IKBKG, IKZF3, IL17A, IL1RAP, IL6, ILK, INHBB, INSR, IQGAP1, IRF6, IRX1, ITGA2, ITGA3, ITGA4, ITGA5, ITGA6, ITGA8, ITGAV, ITGB1, ITGB3, ITGB4, ITGB5, ITPRIP, JUP, KDM3A, KDR, KIF18A, KL, KLF12, KRAS, KRT14, LAMA3, LAMB3, LAMC2, LATS1, LATS2, LCK, LDHA, LGALS1, LGALS3, LGALS8, LMO3, LPAR1, LRP1, LTB4R2, LTF, MAD2L1, MAOA, MAP2K1, MAP2K2, MAP3K1, MAP3K7, MAPK1, MAPK11, MAPK3, MAPK8, MAVS, MCL1, MDM2, MEGF11, MERTK, MET, MGAT5, MMP11, MMP13, MMP2, MMP3, MMP9, MNX1, MSLN, MTA1, MTDH, MTOR, MUC1, MUC4, MYBBP1A, MYC, MYH9, MYO5A, NAT1, NDRG1, NFE2L2, NGF, NKX2-1, NOS2, NOTCH1, NOTCH3, NOX4, NQO1, NRAS, NTF3, NTRK1, NTRK2, NTRK3, OCLN, OGT, OLFM3, ONECUT1, PAK1, PAK2, PAK3, PAK4, PARP1, PBK, PCNA, PDCD4, PDCD6IP, PDGFB, PDGFRB, PDK4, PDPK1, PHLDA2, PIK3C2B, PIK3CA, PIK3CB, PIK3CG, PIK3R1, PIK3R2, PIK3R3, PIN1, PIP5K1C, PITPNC1, PLAT, PLAU, PLAUR, PLG, PLK1, PPARG, PPP1R13B, PPP2CA, PPP2R1A, PPP2R2A, PPP2R2D, PPP2R5A, PRDM1, PRDX4, PRKACA, PRKCA, PRKCI, PRKCQ, PRKD1, PRP4K, PTEN, PTGS2, PTHLH, PTK2, PTK2B, PTK6, PTPN1, PTPN11, PTRH2, PXN, PYCARD, QSOX1, RAC1, RAC3, RACK1, RAD9A, RAF1, RANBP9, RB1, RBFOX2, RBL2, RELA, RHOA, RHOB, RHOC, RHOG, RHOQ, RIPK1, ROCK1, ROR1, RPS6KA3, RPS6KB1, S100A11, S100A4, S100A7, SATB1, SBSN, SCRIB, SDCBP, SEMA7A, SERPINA1, SERPINB1, SERPINB5, SERPINE1, SESN1, SESN2, SESN3, SETD2, SFN, SFRP1, SH3GLB1, SHC1, SIK1, SIK2, SIRPA, SIRT1, SIRT3, SIRT6, SKI, SKP2, SLC2A1, SLC2A2, SLC39A6, SLCO1B3, SLPI, SMAD4, SMAD7, SMARCE1, SNAI1, SNAI2, SNCG, SOD2, SP1, SPHK1, SPIB, SPINK1, SPP1, SPTA1, SRC, SRPX2, SRSF3, STAT3, STK11, STK38, TAGLN, TFDP1, TGFB1, THBS1, THY1, TIAM1, TIMP1, TJP1, TLE1, TLE5, TLN1, TLR3, TNC, TNFRSF10B, TNFRSF12A, TNFRSF1A, TNFSF10, TP53, TP63, TP73, TPM1, TPP2, TRAF2, TRIM31, TSC2, TSG101, TUBB3, TWIST1, UBE2C, UCHL1, USP11, USP9X, VEGFA, VPS37A, VTN, XAF1, XIAP, XRCC5, YAP1, YWHAZ, ZBTB7A, ZEB1, ZEB2, ZG16B, ZNF304, ZNF32
Column: Table_1.docx-0-Gene_Symbol
Caption: From GeneCards, 496 ARGs were retrieved by relevance score > 0.4 ( **Supplementary Table S1**)  Click here for additional data file

Paper: PMC10641395
